Paper: PMC9645360
Source: Rummagene, which extracts columns of genes from supplementary tables. Genes are given as human symbols even where the study used another organism, and not in the table's order.

Column: iovs-63-12-5_s013.xlsx-Sheet1-ABCC8
Caption: Tyr, Dct, Slc45a2, Slc24a5, Gpnmb, Pmel, Gpr143, Mlana, Mlph. Similarly, several RPE signature genes (**Supplementary Table S4**)  Supplement 13
Genes (189): NRIP1, CRYAB, GOLPH3L, FADS1, SMC3, MPDZ, GPR143, PRRC2C, PDZD8, ADAM9, CDKN1B, RHOBTB3, OCA2, PRNP, BCLAF1, PHACTR2, APLP1, SLC24A1, DCUN1D4, RAB27A, MET, ARL6IP1, UTP3, RDH5, SOX9, USP34, CALU, CRIM1, OTX2, GPM6B, CDO1, RRAGD, MERTK, ZNF19, TFPI2, EID1, PDPN, CLDN19, CYP20A1, UBL3, RAB38, FRZB, SMAD6, NOL8, LSR, LIN7C, SLC12A1, BMP4, GEM, RBP1, BDH2, EFHC1, PTGDS, SLC6A20, ENPP2, IGFBP5, TTLL4, PCYOX1, EFEMP1, SLC7A5, SLC4A2, FNDC5, GAS1, BEST1, MANEA, ALDH1A3, ADCY9, PTK2, KCNJ10, KIZ, SGK3, LAPTM4B, FOXD1, SORBS2, CLCN4, COL8A2, NDC80, CLDN16, LOXL1, TVP23B, COX15, PMEL, CACNA1B, COL4A3, KCNA2, WASL, CSPG5, RBM34, ATF1, SLC16A4, TFEC, RPE65, RDH11, BSG, AHR, PTCH1, SLC16A1, LAMP2, WWC2, KRT8, TAX1BP1, ANKRD12, GJA1, SULF1, CRX, SIL1, PLAG1, ARMC9, DUSP4, KCNJ13, SCAMP1, HSPA13, HSP90B1, USO1, GPNMB, SERPINF1, STAM2, MED8, PSME4, CHRNA3, SLC39A6, SLC12A2, LHX2, SFRP5, TTR, DEGS1, MAP9, DZIP1, PTPRG, SEMA3C, PAX6, BHLHE41, ITM2B, IFT74, MPHOSPH9, DHPS, ASAH1, SLC6A6, LGALS8, DIXDC1, IGF2BP2, ITGAV, PKNOX2, KCNB1, FGFR2, CDH3, MBNL2, CFTR, KLHL21, KCNJ11, GULP1, KLHL24, DCT, VEGFA, PAK1IP1, RNF13, SIX3, PLCB4, SDC2, DAP3, TIMP3, TYRP1, WWTR1, TRPM1, SLC2A1, NEDD4L, RLBP1, SPAST, MFAP3L, GRAMD2B, MLANA, NUDT4, PITPNA, NAV3, AKIRIN1, CLCN2, CDH1, DNAJB14, MYRIP, LIMCH1, SOSTDC1, NHERF1, SLC6A15, CTBP2, DMXL1, PLOD2, OSTM1, CLDN10, MAB21L1
